Paper: PMC13796478
Gene lists read by software from the paper's tables and supplementary files (Rummagene). Names were converted to human gene symbols, whatever the organism studied; row order is not kept.

Column: Table5.csv--gene
Genes (621): ACP2 ACTA2 ACTG2 ACTN1 ACTN4 ADAMTS1 ADAMTS4 ADAP2 ADD3 ADH1B ADIRF ADISSP AEBP1 AEBP2 AGRN AGT AGTR1 AK1 AK3 AKAP1 ALCAM ALDH1A1 ALDH1A3 ANGPT2 ANKS1B ANXA2 AOC3 APOE APOL1 APOL3 APOL6 APOLD1 ARHGAP26 ARHGDIB ARHGEF25 ARMCX3 ASPN ATF3 ATP1B3 ATP2B4 ATP5F1B ATP6AP1 B2M BCAM BGN BIN1 BMP1 BRD2 BRSK2 BST2 BTN3A2 C11orf96 C12orf75 C1QTNF2 C1QTNF6 C1R C1S C7 C8orf88 CAMK2G CAMK2N1 CAP2 CASQ2 CAVIN1 CAVIN3 CCDC3 CCDC80 CCDC86 CCL2 CCN1 CCN2 CCND1 CCNL1 CCR10 CD248 CD276 CD36 CD44 CD46 CD55 CD63 CD82 CD9 CDC123 CDC42EP3 CDH13 CEBPB CERCAM CETN2 CFH CFI CHORDC1 CITED2 CKMT2 CLEC11A CLIC1 CLU CMTM3 CNN1 COIL COL14A1 COL15A1 COL16A1 COL18A1 COL1A1 COL1A2 COL25A1 COL3A1 COL4A1 COL4A2 COL5A1 COL5A2 COL5A3 COL6A1 COL6A2 COL6A3 COL8A1 COLEC11 COQ7 COX4I2 COXFA4 COXFA4L2 CPE CPED1 CPM CPT1A CRIM1 CRY2 CRYAB CSDC2 CSPG4 CSRP1 CTHRC1 CTNNAL1 CTSK CXCL12 CYBA CYGB CYP1B1 CYSTM1 DAB2 DBN1 DCN DDIT3 DEPP1 DHRS7 DLX5 DMPK DNAJA1 DNAJB1 DNAJC9 DPYSL3 DSE DSTN EBF2 ECE1 ECRG4 EDNRA EDNRB EFEMP1 EFNB1 EGFR EGR1 EIF1AY ELL2 ELN EMCN EMP1 ENAH ENC1 ENG ENPEP EPB41L1 EPDR1 EPHA3 EPSTI1 ERI3 ETS2 EVA1B F3 FABP3 FAM162B FAM241A FBLIM1 FBLN1 FBLN2 FBLN5 FBN1 FDX1 FGD4 FHL2 FHOD1 FIBIN FKBP10 FKBP11 FKBP1A FKBP9 FLNA FMO3 FMOD FOSB FOXN2 FRMD3 FRZB FXYD1 FXYD6 G0S2 G6PC3 GABARAPL1 GABRD GADD45B GASK1B GBP1 GBP2 GBP3 GBP4 GEM GFPT1 GFPT2 GJA4 GLT8D2 GMFG GNG11 GPBP1 GPC6 GPM6B GPNMB GPR20 GPRC5C GPRIN3 GPX3 GSTA4 GULP1 GYPC H1-2 H2AX H4C3 HACD1 HADH HES1 HEXIM1 HLA-A HLA-B HLA-C HLA-E HMGB2 HOPX HSP90AA1 HSPA1A HSPA1B HSPA2 HSPA8 HSPB6 HSPB7 HSPB8 HSPH1 ID1 ID2 ID3 IER2 IFI27 IFI35 IFI44L IFI6 IFIT1 IFIT2 IFIT3 IFITM1 IFITM3 IFRD1 IGFBP5 IGFBP6 IKBIP IL17B IL18BP IL32 INF2 INHBA IRF1 IRF7 ISG15 ISLR ISOC2 ITGA11 ITGA4 ITGA7 ITGA8 ITM2C JUN JUNB KCNA5 KCNE4 KCNJ8 KCNMA1 KCNMB1 KIF1C KLF10 KLF2 KRT18 LAMA2 LAMA4 LAMA5 LAMB1 LAP3 LASP1 LBH LCP2 LGALS3BP LGI4 LIMCH1 LIMD2 LIMS2 LMCD1 LMO4 LMOD1 LOXL2 LPL LPP LRP1 LTBP1 LTBP2 LTBP4 LUM LY6E LYNX1 LYRM1 MAFB MARCKSL1 MAT2B MATN2 MDK MEF2C MFAP4 MGP MGST2 MICAL2 MMP11 MMP14 MNAT1 MOB2 MOXD1 MRC2 MRGPRF MRPL33 MRPS31 MRTFB MRTO4 MSC MT1A MT1E MT1M MT1X MX1 MX2 MYH10 MYH11 MYL9 MYLK MYO1B MYOM1 MYOZ1 NAPA NDRG1 NET1 NFE2L2 NFIB NGF NIBAN1 NID1 NID2 NINJ1 NMD3 NNMT NPC2 NPDC1 NPR1 NR2F1 NR4A1 NRGN NTRK2 NTRK3 OAS1 OAZ2 OLFML2A OLFML3 P3H1 PAG1 PAMR1 PARP14 PBX1 PCOLCE PCSK7 PDE4C PDE4DIP PDGFRA PDGFRL PDIA4 PDK4 PDLIM3 PDLIM4 PDLIM5 PDLIM7 PGAM2 PGF PGLS PGM2 PHGDH PHLDA2 PHLDA3 PIEZO2 PLAAT4 PLAT PLEC PLEKHA4 PLN PLOD1 PLOD3 PLSCR1 PLTP PLXDC1 PLXDC2 PML PODN POLR2F POPDC2 POSTN PPA1 PPP1CB PPP1R10 PPP1R12B PPP1R14A PPP1R15A PPP1R18 PRDX2 PRELP PRKAR1A PRNP PROCR PRRX1 PRXL2A PSMB10 PSMB8 PSMB9 PSMC4 PSME1 PSME2 PTP4A3 PTPRE PTPRK PXDN QPRT RAB20 RAMP1 RAPGEF5 RARRES2 RASD1 RASL11A RASSF4 RBCK1 RBFOX2 RBP1 RBPMS2 RCAN2 RCL1 RCN3 RERGL RFTN1 RGCC RGL3 RGS10 RGS16 RGS5 RHOB RHOBTB3 RHOD RND3 RNF114 RNF213 RNF24 ROR1 RRAD S100A10 S100A13 S100A3 S100A4 S100A6 SAMHD1 SAT1 SBSPON SDC2 SEC61A1 SEPTIN11 SERPINE2 SERPINF1 SERPING1 SERPINH1 SERPINI1 SERTAD1 SGCA SGK1 SH3BP5 SH3RF1 SIK1 SLC12A2 SLC25A4 SLC2A3 SLC35F6 SLC38A1 SLC38A2 SLC43A3 SLFN5 SLMAP SMAD9 SMAP1 SMOC2 SNAI1 SNCG SNX6 SOCS2 SOCS3 SOD3 SORBS1 SORBS2 SP100 SP110 SPARC SPATS2L SPON2 SPRED1 SRD5A3 SRGN SRPX SRPX2 SRSF7 SSTR2 STAT1 STAT2 STAT3 STEAP4 STK17A STK17B STMN1 SULF1 SUN1 SUSD2 SUSD5 SVIL SYNGR1 SYNM SYNPO2 TAGLN TAP1 TAPBP TAX1BP1 TAX1BP3 TBC1D1 TBC1D10A TBX2 TCAF1 TCF21 TCF4 TCIM TENT5A TESC TGFB1 TGFBR2 THBS1 THBS2 THY1 TIMP3 TM4SF1 TMCO1 TMED3 TMEM119 TMEM140 TMEM176A TMEM179B TMEM204 TMEM205 TMEM47 TMEM51 TMSB10 TMSB4X TNC TNFRSF12A TNFRSF21 TOB2 TOP1 TPM2 TPPP3 TRA2A TRIM22 TRIM69 TSPAN3 TSPAN5 TSPO TSPYL2 TTLL7 TUBB2A TUBB4B TUSC3 TXNDC15 TYMP UACA UBE2A UBE2L6 UNC5B VAMP5 VCAM1 VCAN WARS1 WFDC1 XAF1 YIF1B ZBTB7C ZFAND2A ZFP36 ZFP36L2 ZMAT3 ZNF580 ZNF703
